Paper: PMC4433453
Gene lists read by software from the paper's tables and supplementary files (Rummagene). Names were converted to human gene symbols, whatever the organism studied; row order is not kept.

Column: v1.xml-Table_1-Mesenchymal_genes
Genes (10): ACTA2, CCN1, CCN2, CDH2, COL8A1, FN1, S100A2, SERPINE1, SPARC, VIM

Column: v1.xml-Table_1-Epithelial_genes
Genes (9): CDH1, CLDN4, GJB2, GJB3, KRT18, OCLN, PKP2, PKP3, TJP3

Column: v1.xml-Table_1-EMT_inducers
Genes (6): SNAI1, SNAI2, TCF3, TWIST1, YAP1, ZEB1
